Paper: PMC7272486
Source: Rummagene, which extracts columns of genes from supplementary tables. Genes are given as human symbols even where the study used another organism, and not in the table's order.

Column: 439_2020_Article_2180.nxml--Unnamed_0
Caption: myeloid cell (such as macrophages and dendritic cells). The identification of IFN-γ receptor deficiencies (IFNGR**1**)Gene affectedIFNGIFN-γ-receptor-1IFN-γ-receptor-2IRF8SPPL2agp91phoxISG15JAK1STAT1NEMOIL12-p40IL-12-Rceptor-1IL-12-receptor-2IL-23RTYK2RORγIL17RAIL-17-receptorIL-17ACT1JNK1STAT3ZNF341AIRECSF2RAGM-CSF-receptorIL6RAgp130MyD88IRAK4
Genes (25): MYD88, IKBKG, TYK2, RORC, TRAF3IP2, MAPK8, ISG15, IL12RB1, ZNF341, IL17F, IL23R, AIRE, SPPL2A, IL6, JAK1, IFNGR1, IL6ST, IRF8, IL12B, IRAK4, IL17RC, IFNGR2, CYBB, IL12RB2, CSF2RB

Column: 439_2020_Article_2180.nxml--Primary_immunodeficiencies
Genes (17): ZNF341, MAPK8, STAT1, IL17RA, IL6R, AIRE, IKBKG, IRF8, ISG15, TRAF3IP2, STAT3, CSF2RA, TYK2, IFNG, IL17A, JAK1, IRAK4
